Paper: PMC11968816
Gene lists read by software from the paper's tables and supplementary files (Rummagene). Names were converted to human gene symbols, whatever the organism studied; row order is not kept.

Column: 41598_2025_Article_96160.nxml-Table_1-Gene_symbol
Genes (40): TIMP1, CP, HLA-DMB, MDK, FZD2, C1QC, APOD, FOXD3, CLEC6A, TNFRSF1B, FCER1G, SLAMF7, PCOLCE, SLC5A7, S100A4, OLFML2B, ITIH2, C1QA, NGFR, CD74, HLA-DMA, NR1H3, SERPINF1, IGFBP4, CCL19, FCRL5, C1S, CCL2, CHODL, APOC1, ABCA1, COL6A3, HLA-DRA, STING1, SFRP4, IFI30, EFNB1, F13A1, GPNMB, CD48
